Paper: PMC12575911 (part 2 of 2)
Source: Rummagene, which extracts columns of genes from supplementary tables. Genes are given as human symbols even where the study used another organism, and not in the table's order.

Column: 43556_2025_329_MOESM2_ESM.xlsx-SD4_Proteomics_rawdata-Gene_names
Genes (1841): AAK1 AARS1 ABCC1 ABCC4 ABCC5 ABCE1 ABCF1 ABCF2 ABCF3 ABHD14B ABI1 ABI2 ABR ACADVL ACAN ACAT2 ACE ACKR3 ACLY ACO1 ACOT7 ACP1 ACSL3 ACSL4 ACTB ACTBL2 ACTG1 ACTL6A ACTN1 ACTN4 ACTR10 ACTR1A ACTR1B ACTR2 ACTR3 ACVRL1 ADA ADAM10 ADAM15 ADAM17 ADAM9 ADCY9 ADD1 ADD2 ADD3 ADGRA2 ADGRL2 ADH5 ADI1 ADIPOR1 ADRM1 ADSL ADSS2 AFDN AGAP3 AGO2 AGRN AHCY AHCYL1 AHCYL2 AHSA1 AIDA AIFM2 AIMP1 AIMP2 AIP AK1 AKR1A1 AKR1B1 AKR7A2 AKT1 ALAD ALB ALDH7A1 ALDH9A1 ALDOA ALDOC AMPD2 AMPD3 ANAPC7 ANKFY1 ANKH ANKRD50 ANLN ANO1 ANO6 ANP32A ANTXR2 ANXA11 ANXA3 ANXA4 ANXA5 ANXA6 ANXA7 AP1B1 AP1G1 AP1M1 AP1S1 AP2A1 AP2A2 AP2B1 AP2M1 AP2S1 AP3B1 AP3D1 AP3M1 APEH APEX1 APLP2 APMAP APOB APP APPL1 APRT ARAF ARCN1 ARF4 ARF5 ARF6 ARHGAP1 ARHGAP17 ARHGAP35 ARHGDIA ARHGEF2 ARL1 ARL15 ARL2 ARL3 ARL8B ARMC6 ARMC8 ARPC1A ARPC1B ARPC2 ARPC3 ARPC4 ARPC5 ARPC5L ARRB1 ARRDC1 ASMTL ASNS ATG3 ATG4B ATG7 ATG9A ATIC ATL3 ATP11B ATP11C ATP1A1 ATP1A3 ATP1B1 ATP1B3 ATP2A2 ATP2B1 ATP2B3 ATP2B4 ATP5F1A ATP5F1B ATP5F1C ATP6AP1 ATP6V0A1 ATP6V0D1 ATP6V1A ATP6V1B2 ATP6V1C1 ATP7A ATP8B2 ATRN ATXN10 AURKB B2M BAG2 BAG5 BAG6 BAIAP2 BAIAP2L1 BANF1 BASP1 BCAT1 BCCIP BCHE BDH2 BGN BLMH BLVRA BLVRB BMPR1A BOLA2 BPGM BPNT1 BRCC3 BRK1 BROX BSG BST2 BTN2A1 BUB3 BUD31 BZW1 BZW2 C1QBP C2CD5 C3 CA14 CA2 CAB39 CACYBP CAD CADM1 CALD1 CALR CALU CAMK2D CAMK2G CAND1 CANX CAP1 CAPN1 CAPN2 CAPN5 CAPNS1 CAPRIN1 CAPZA1 CAPZA2 CAPZB CARHSP1 CARS1 CASK CASP6 CAT CBR1 CBR3 CCDC22 CCDC3 CCDC6 CCDC8 CCM2 CCNB1 CCNY CCNYL1 CCS CCT2 CCT3 CCT4 CCT5 CCT6A CCT7 CCT8 CD109 CD151 CD276 CD34 CD44 CD46 CD47 CD55 CD59 CD63 CD81 CD82 CD9 CD99L2 CDC23 CDC37 CDC42 CDC42BPA CDC42BPB CDC50A CDH11 CDK1 CDK16 CDK2 CDK4 CDK5 CDKN2A CEMIP2 CEP55 CERT1 CFL1 CFL2 CHMP2A CHMP3 CHMP4A CHMP4B CHMP6 CHODL CHORDC1 CHP1 CIAPIN1 CIB1 CKAP4 CKAP5 CKB CLDND1 CLEC11A CLIC1 CLIC2 CLIC4 CLIP1 CLNS1A CLPTM1 CLTA CLTB CLTC CLU CLUH CMBL CMPK1 CMTM6 CNDP2 CNN2 CNN3 CNNM3 CNNM4 CNOT1 CNOT12 CNP CNRIP1 CNTFR COASY COG7 COL3A1 COL4A1 COL4A2 COL5A1 COL6A1 COL6A2 COL6A3 COLGALT1 COMMD3 COPA COPB1 COPB2 COPE COPG1 COPG2 COPS2 COPS3 COPS4 COPS5 COPS6 COPS7A COPS7B COPS8 COPZ1 CORO1A CORO1B CORO1C CORO7 COTL1 CPD CPM CPNE1 CPNE2 CPNE3 CPNE8 CRABP2 CRIP2 CRISPLD1 CRK CRKL CRLF1 CROCC CRYL1 CRYZ CS CSDE1 CSE1L CSK CSNK1A1 CSNK1G3 CSNK2A2 CSNK2B CSTB CTDSP1 CTDSPL CTNNA1 CTNNB1 CTNND1 CTPS1 CTPS2 CTSA CTSC CTSD CUL1 CUL2 CUL3 CUL4A CUL4B CUL5 CUTA CXADR CYB5R3 CYB5R4 CYCS CYFIP1 CYFIP2 CYRIB CYSTM1 CZIB DAAM1 DAB2 DAG1 DARS1 DAZAP1 DBN1 DBNL DCK DCPH1 DCTN1 DCTN2 DCTN3 DCTN4 DCTPP1 DCUN1D1 DCUN1D3 DCXR DDAH2 DDB1 DDOST DDX1 DDX17 DDX39B DDX5 DDX6 DENR DHCR7 DHRS7 DHX15 DHX29 DHX9 DIAPH1 DIAPH3 DICER1 DIP2B DISP1 DKC1 DLD DLG1 DLG3 DNAAF5 DNAJA1 DNAJA2 DNAJB1 DNAJB11 DNAJC2 DNAJC5 DNAJC7 DNM1L DNM2 DNPEP DOCK1 DOCK7 DOP1B DPP3 DPP9 DPYSL2 DRG1 DRG2 DSG2 DSP DSTN DTYMK DUSP3 DYNC1H1 DYNC1I2 DYNC1LI1 DYNC1LI2 DYNLL1 DYNLT1 ECHS1 ECPAS EDIL3 EDNRA EEA1 EEF1A2 EEF1B2 EEF1D EEF1E1 EEF1G EEF2 EFHD2 EFNB1 EFR3A EFR3B EFTUD2 EGFR EHBP1L1 EHD1 EHD2 EHD3 EHD4 EIF2A EIF2AK2 EIF2B1 EIF2B3 EIF2B4 EIF2B5 EIF2S1 EIF2S2 EIF3A EIF3B EIF3D EIF3E EIF3F EIF3G EIF3H EIF3I EIF3J EIF3K EIF3L EIF3M EIF4A1 EIF4A2 EIF4A3 EIF4E EIF4G1 EIF4G2 EIF4H EIF5 EIF5B EIF6 ELAVL1 ELMO2 ELOB ELOC ELP1 EMC1 EMILIN1 EML2 EML4 EMP3 ENAH ENG ENO1 ENOPH1 ENPP1 ENTPD2 EPB41 EPB41L1 EPB41L2 EPB41L5 EPHA4 EPHB1 EPHB3 EPHB4 EPHX1 EPRS1 EPS15L1 ERBIN ERCC6L ERGIC1 ERP29 ERP44 ESD ESYT1 ESYT2 ETF1 EVA1B EXOC1 EXOC2 EXOC3 EXOC4 EXOC5 EXOC7 EZR F10 F11R FABP4 FABP5 FADD FAH FAM120A FAM171A2 FAM234A FARP1 FARP2 FARSA FARSB FAS FASN FBLN1 FDPS FEN1 FERMT2 FGFR2 FGG FH FHL1 FHL2 FHL3 FIBP FIS1 FKBP10 FKBP4 FKBP5 FLAD1 FLII FLNA FLNC FLOT1 FLOT2 FLVCR1 FMNL1 FMNL2 FMNL3 FN1 FNTA FRMD8 FRYL FSCN1 FTH1 FTL FXR1 FXYD6 G3BP1 G3BP2 G6PD GAB1 GALE GALK1 GALNS GANAB GAPDH GAPVD1 GART GBA1 GBF1 GCLC GCLM GCN1 GDI1 GDI2 GEMIN5 GET3 GET4 GFPT1 GFUS GGH GIPC1 GLA GLB1 GLG1 GLIPR2 GLO1 GLOD4 GLRX3 GMPPA GMPPB GMPS GNA11 GNA12 GNA13 GNAI1 GNAI2 GNAI3 GNAQ GNAS GNB1 GNB2 GNB4 GNG12 GNG5 GNL1 GNPDA1 GOLGA7 GOT1 GOT2 GPC1 GPC4 GPC6 GPD1L GPI GPRIN1 GPS1 GPX4 GRB2 GRHPR GRK5 GRK6 GRWD1 GSK3B GSN GSPT1 GSR GSS GSTM2 GSTM3 GSTO1 GSTP1 GUCY1A1 GUCY1B1 GUK1 GYG1 GYS1 H4C1 HABP2 HACD3 HADHA HADHB HAPLN1 HARS1 HAT1 HBA1 HBS1L HDAC2 HDLBP HECTD1 HECTD3 HEG1 HEXB HFE HGH1 HGS HIF1AN HINT1 HK1 HLA-A HLA-B HLA-C HM13 HMGB1 HMGCS1 HNRNPA0 HNRNPA2B1 HNRNPA3 HNRNPAB HNRNPD HNRNPDL HNRNPF HNRNPH1 HNRNPH3 HNRNPK HNRNPL HNRNPM HNRNPR HNRNPU HPCAL1 HPGD HPRT1 HRAS HSD17B10 HSD17B12 HSD17B4 HSP90AA1 HSP90AB1 HSP90B1 HSPA12A HSPA13 HSPA14 HSPA2 HSPA4 HSPA4L HSPA5 HSPA8 HSPA9 HSPBP1 HSPD1 HSPE1 HSPG2 HSPH1 HUWE1 HYCC1 HYOU1 IARS1 IDE IDH1 IFT25 IGF2BP2 IGF2R IGFBP7 IGSF3 IGSF8 IL10RB IL6ST ILF2 ILF3 ILK ILKAP IMPA1 IMPDH1 IMPDH2 INF2 INPP1 INPP5A INPPL1 IPO11 IPO4 IPO5 IPO7 IPO9 IQGAP1 IQGAP2 IQSEC1 ISOC1 IST1 ITCH ITGA11 ITGA2 ITGA3 ITGA4 ITGA5 ITGA6 ITGA8 ITGAV ITGB1 ITGB1BP1 ITGB3 ITGB5 ITM2C ITPA JAK1 JAM3 JUP KANK2 KARS1 KCNH2 KCTD12 KEAP1 KHDRBS1 KHSRP KIDINS220 KIF11 KIF20A KIF23 KIF2A KIF5B KIRREL1 KIT KLC1 KPNA2 KPNA3 KPNA4 KPNB1 KRAS KRIT1 KRT1 KRT9 LAMA5 LAMB1 LAMC1 LAMP1 LAMP2 LAMTOR1 LAMTOR3 LANCL2 LAP3 LARP1 LARS1 LASP1 LDHA LDHB LGALS1 LGALS3BP LGALS8 LHFPL2 LHFPL6 LIMA1 LIN7A LIN7C LLGL1 LMAN1 LMAN2 LMNA LNPEP LRP1 LRPPRC LRRC1 LRRC40 LRRC47 LRRC57 LRRC59 LRRC8A LRRN4CL LSAMP LSM12 LSR LTA4H LTN1 LUC7L3 LY6H LYPLA1 LYPLA2 M6PR MACF1 MACROH2A1 MACROH2A2 MAGED2 MAOA MAP1B MAP1S MAP2K1 MAP2K2 MAP4K4 MAPK1 MAPK15 MAPK3 MAPRE1 MARCKS MARCKSL1 MARK2 MARK3 MAT2A MATN2 MATR3 MCAM MCM2 MCM3 MCM4 MCM5 MCM6 MCM7 MCTS1 MDH1 MDH2 ME1 MEAK7 MEMO1 METAP2 MFAP3 MFAP4 MFGE8 MGRN1 MIF MINK1 MMP2 MMS19 MOCS2 MOGS MOXD1 MPDU1 MPP1 MPP2 MPST MPZL1 MPZL2 MRI1 MRTO4 MSH2 MSN MTAP MTHFD1 MTOR MTPN MVB12A MVD MVK MVP MYADM MYG1 MYH10 MYH9 MYL6 MYO10 MYO1B MYO1C MYO1D MYO6 MYO9B MYOF NAA10 NAA15 NAA25 NAA50 NACA NADSYN1 NAGK NAMPT NANS NAP1L1 NAP1L4 NAPA NAPG NAPRT NARS1 NASP NAV1 NAXE NCAM1 NCAPD2 NCAPG NCDN NCK1 NCKAP1 NCSTN NDRG1 NDRG3 NECAP2 NECTIN2 NEDD4L NEK7 NES NEU3 NF2 NHERF1 NHERF2 NHLRC2 NHSL3 NIBAN1 NIBAN2 NID1 NIF3L1 NIT2 NLN NME1 NME2 NMT1 NONO NPEPPS NPLOC4 NPM1 NPR3 NPTN NQO1 NRAS NRBP1 NRDC NSF NSFL1C NTPCR NUCLEOLIN NUDC NUDCD1 NUDT1 NUDT5 NUMB NUP43 NUP54 NUP62 NUP93 NUTF2 NXN ODC1 OGA OGFR OGN OGT OLA1 ORAI1 OSBP OTUB1 OTULIN OXSR1 P3H1 P4HA1 P4HB PA2G4 PAAF1 PABPC1 PABPC4 PACS1 PACSIN2 PAFAH1B1 PAFAH1B2 PAFAH1B3 PAG1 PAICS PAIP1 PAK2 PALM3 PANK4 PAPSS1 PARK7 PARP1 PARP4 PARVA PBDC1 PCBD1 PCBP1 PCBP2 PCDH12 PCDH7 PCID2 PCMT1 PCNA PCOLCE2 PCYOX1 PDCD10 PDCD5 PDCD6 PDCD6IP PDE3A PDE5A PDGFRB PDIA3 PDIA4 PDIA6 PDLIM7 PDXK PEBP1 PEF1 PELO PEPD PFAS PFDN2 PFDN4 PFDN5 PFKL PFKM PFKP PFN1 PFN2 PGAM1 PGAP6 PGD PGK1 PGLS PGM2 PGM2L1 PGM3 PGM5 PGP PGPEP1 PGRMC1 PHB1 PHB2 PHGDH PHLDA1 PHLDB1 PHLDB2 PHPT1 PI4KA PICALM PIK3CA PIK3R1 PIP4K2A PIP4K2C PIP5K1A PIP5K1C PIR PITHD1 PITPNB PKM PKN1 PKN2 PLA2G4A PLAA PLAT PLCB3 PLCD1 PLCG1 PLD3 PLEC PLEK PLEKHF1 PLEKHF2 PLEKHO2 PLIN3 PLK1 PLOD1 PLOD2 PLOD3 PLPP3 PLS1 PLS3 PLSCR1 PLSCR3 PLTP PLXNA1 PLXNA2 PLXNB2 PLXND1 PMM2 PMVK PNP PODXL POLR2B POLR2H POR PPA1 PPAT PPFIA1 PPFIBP1 PPIA PPIB PPID PPIH PPM1A PPME1 PPP1CA PPP1CB PPP1CC PPP1R12A PPP1R7 PPP2R1A PPP2R2A PPP2R5A PPP2R5C PPP2R5D PPP3CA PPP5C PPP6C PPP6R3 PRDX1 PRDX2 PRDX3 PRDX4 PRDX5 PRDX6 PREP PREPL PRKAA1 PRKAB1 PRKACA PRKAG1 PRKAR1A PRKAR2B PRKCI PRKCSH PRKD2 PRKDC PRKRA PRMT1 PRMT5 PROCR PROM1 PRPF19 PRPF8 PRPS1 PRPS2 PRPSAP1 PRPSAP2 PRXL2A PSAP PSAT1 PSEN1 PSMA1 PSMA2 PSMA3 PSMA4 PSMA5 PSMA6 PSMA7 PSMB1 PSMB2 PSMB3 PSMB4 PSMB5 PSMB6 PSMB7 PSMB8 PSMC1 PSMC2 PSMC3 PSMC4 PSMC5 PSMC6 PSMD1 PSMD10 PSMD11 PSMD12 PSMD13 PSMD14 PSMD2 PSMD3 PSMD5 PSMD6 PSMD7 PSMD8 PSMD9 PSME1 PSME2 PSME3 PSME4 PSMG1 PSMG2 PSMG3 PTBP1 PTGES3 PTGFRN PTGIS PTK7 PTMA PTP4A3 PTPA PTPN11 PTPN12 PTPRA PTPRG PTPRS PUF60 PURA PXDN PYGB PYGL PYGM QPRT RAB10 RAB14 RAB18 RAB1A RAB1B RAB21 RAB22A RAB23 RAB27A RAB2A RAB32 RAB35 RAB3A RAB3D RAB3GAP2 RAB4A RAB5A RAB5B RAB5C RAB6A RAB7A RAB8A RAB8B RAB9A RABEP1 RABEP2 RABGAP1 RABGEF1 RABIF RAC1 RACGAP1 RACK1 RAD23B RAF1 RAI14 RALA RALB RAN RANBP1 RANGAP1 RAP1A RAP1B RAP1GDS1 RAP2B RAP2C RARS1 RASA1 RASA2 RASA3 RASSF2 RBBP4 RBM8A RBPMS RCC2 RCN1 RCN2 RDX RECQL RELA RELL1 RER1 RFC2 RFTN1 RGS19 RHBDF2 RHEB RHOA RHOB RHOC RHOG RIC8A RIPOR1 RIT1 RND3 RNH1 RNPEP RO60 ROCK1 ROCK2 ROR2 RP2 RPA1 RPIA RPL10 RPL10A RPL11 RPL12 RPL13 RPL14 RPL15 RPL17 RPL18 RPL18A RPL19 RPL21 RPL22 RPL23 RPL23A RPL24 RPL27 RPL27A RPL3 RPL30 RPL35 RPL35A RPL36 RPL38 RPL4 RPL5 RPL6 RPL7 RPL7A RPL8 RPL9 RPLP1 RPLP2 RPN1 RPN2 RPS10 RPS11 RPS12 RPS13 RPS14 RPS15A RPS16 RPS17 RPS18 RPS19 RPS2 RPS20 RPS21 RPS23 RPS24 RPS25 RPS27 RPS27A RPS3 RPS3A RPS4X RPS5 RPS6 RPS6KA1 RPS6KA3 RPS7 RPS8 RPS9 RPSA RRAS RRAS2 RRBP1 RRM1 RRM2 RSL1D1 RSPRY1 RSU1 RTCB RTN2 RTN3 RTN4 RTRAF RUVBL1 RUVBL2 S100A11 S100A13 S1PR3 SAE1 SAR1A SAR1B SBDS SCAMP3 SCAMP4 SCARB1 SCARB2 SCRIB SCRN1 SCYL1 SDC2 SDCBP SDF4 SDHA SDSL SEC13 SEC14L1 SEC22B SEC23A SEC23B SEC23IP SEC24A SEC24C SEC24D SEC31A SEC61A1 SELENBP1 SEMA3A SERBP1 SERPINB6 SERPINH1 SESTD1 SF3A1 SF3A3 SF3B1 SF3B3 SF3B6 SFN SFPQ SGTA SH3BP1 SH3BP4 SH3GL1 SH3GLB2 SHC1 SHCBP1 SHISA4 SHMT1 SHMT2 SHPK SKP1 SLC12A2 SLC12A7 SLC16A1 SLC16A2 SLC16A3 SLC19A1 SLC19A2 SLC1A4 SLC1A5 SLC20A2 SLC23A2 SLC25A3 SLC25A5 SLC26A2 SLC29A1 SLC2A1 SLC30A1 SLC31A1 SLC38A1 SLC38A2 SLC39A14 SLC3A2 SLC44A1 SLC44A2 SLC46A1 SLC4A2 SLC4A7 SLC52A2 SLC5A3 SLC5A6 SLC6A6 SLC6A8 SLC6A9 SLC7A1 SLC7A5 SLC7A6 SLC9A1 SLCO4A1 SLK SMAP1 SMC2 SMS SNAP23 SND1 SNRNP200 SNRPA1 SNRPD1 SNRPD2 SNRPD3 SNRPE SNTB2 SNX1 SNX12 SNX18 SNX2 SNX27 SNX3 SNX5 SNX6 SNX9 SOD1 SORD SPAG9 SPART SPRY2 SPRY4 SPTAN1 SPTBN1 SQSTM1 SRI SRM SRP68 SRP72 SRPX2 SRSF3 SSBP1 SSR4 SSRP1 STAMBP STAT1 STAT3 STIP1 STK10 STK24 STK26 STK38L STK4 STMN1 STOM STRA6 STRAP STRN STRN3 STT3A STUB1 STX1B STX2 STX3 STX4 STX7 STXBP1 STXBP3 STXBP5 STXBP6 SUB1 SUGT1 SUSD2 SYNCRIP SYNGR2 SYPL1 TAGLN2 TALDO1 TAOK1 TAOK3 TARS1 TBC1D10B TBC1D15 TBC1D24 TBC1D9B TBCA TBCB TBCD TBCE TBK1 TBXA2R TCAF1 TCP1 TES TESC TFCP2 TFRC TGFB1I1 TGFBR2 THBS1 THUMPD3 THY1 TIAL1 TIGAR TIMP3 TIPRL TK1 TKFC TKT TLN1 TM9SF2 TM9SF3 TM9SF4 TMED10 TMED7 TMED9 TMEM100 TMEM119 TMEM165 TMEM233 TMEM237 TMEM33 TMEM43 TMEM51 TMEM63B TMEM94 TMSB4X TNFAIP2 TNFAIP8 TNPO1 TNPO3 TNS3 TOLLIP TOM1L2 TOMM34 TOMM40 TOP1 TOP2A TOR1AIP1 TP53RK TPBG TPD52L2 TPI1 TPM2 TPM3 TPM4 TPP2 TPT1 TRIM16 TRIM25 TRIM28 TRIO TRIP10 TRIP13 TRIP6 TRMT112 TSG101 TSLIG3A TSN TSPAN14 TSPAN15 TSPAN4 TSPAN6 TSPAN9 TSR1 TTC1 TTC7B TTC9C TTLL12 TTN TTYH3 TUBA1C TUBA4A TUBB TUBB3 TUBB4A TUBB6 TUBGCP3 TUFM TWF1 TXLNA TXN TXNDC17 TXNDC9 TXNIP TXNL1 TXNRD1 TYK2 U2AF2 UAP1 UAP1L1 UBA1 UBA2 UBA6 UBE2A UBE2C UBE2G1 UBE2H UBE2K UBE2L3 UBE2L6 UBE2M UBE2N UBE2O UBE3C UBE4B UBL3 UBR4 UBTD1 UBTD2 UCHL3 UCHL5 UEVLD UFD1 UGDH UGGT1 UGP2 UMPS UNC119B UNC45A UPF1 UROD USO1 USP10 USP14 USP15 USP46 USP47 USP5 USP7 USP9X VAC14 VAMP7 VANGL1 VARS1 VASP VAT1 VBP1 VCAN VCL VCP VDAC1 VDAC2 VDAC3 VIM VMP1 VPS25 VPS26A VPS26B VPS28 VPS29 VPS35 VPS36 VPS37B VPS45 VPS4A VPS4B VPS50 VPS51 VPS53 VTA1 WARS1 WASF2 WASHC4 WASHC5 WASL WDR1 WDR20 WDR26 WDR48 WDR77 WDR82 WLS XPNPEP1 XPNPEP2 XPO1 XPO4 XPO5 XPO7 XPOT XPR1 XRCC5 XRCC6 YARS1 YBX1 YES1 YKT6 YWHAB YWHAE YWHAG YWHAH YWHAQ YWHAZ ZC3HAV1 ZDHHC18 ZDHHC20 ZDHHC5 ZFYVE16 ZW10 ZYX ZZEF1

Column: 43556_2025_329_MOESM2_ESM.xlsx-SD4_Proteomics_rawdata_Up-Gene_names
Genes (130): ACSL3 ADAM10 ADIPOR1 ANTXR2 ANXA6 APP ARL1 ATG9A ATL3 ATP1B3 ATP5F1A ATP5F1B ATP5F1C ATP6AP1 ATP6V0A1 ATP6V0D1 C1QBP CALR CANX CDC50A CLPTM1 COLGALT1 CS CTSC CYB5R3 DHRS7 DHX15 DHX9 DLD DNAJC5 EMC1 EPHX1 FTL GANAB GLB1 GOT2 GRWD1 HACD3 HADHA HEXB HSD17B10 HSP90B1 HSPA13 HSPA5 HSPD1 HYOU1 ILF2 ITGA5 ITGB1 KHDRBS1 LAMP2 LGALS8 LMAN1 LMAN2 LRPPRC LRRC8A M6PR MAOA MATR3 MDH2 MOGS MVP MYOF NAA15 NASP NCSTN NOMO1 NOMO2 NOMO3 NONO NPM1 NUCLEOLIN NUP43 P3H1 P4HA1 P4HB PARP4 PCYOX1 PDIA3 PDIA4 PDIA6 PGRMC1 PHB1 PHB2 PLAT PLOD2 PPIB PRDX4 PRKCSH PSEN1 PTGIS RCN1 RCN2 RECQL RPN1 RPN2 RTN2 SCARB2 SEC23IP SERPINH1 SHISA4 SHMT2 SLC19A2 SLC25A3 SLC25A5 SLC26A2 SLC38A2 SLC5A6 SLCO4A1 SNRPA1 SNRPE SPRY2 SQSTM1 SRI SSR4 STOM STT3A SYPL1 TIMP3 TM9SF2 TM9SF3 TM9SF4 TMED10 TMED7 TMEM43 TOR1AIP1 TUFM VDAC1 VDAC2 VDAC3

Column: 43556_2025_329_MOESM2_ESM.xlsx-SD4_Proteomics_rawdata_Down-Gene_names
Genes (144): AAK1 ABCC5 ABCE1 ACE ADA ADD2 AFDN ALDH7A1 ANKFY1 ANKRD50 ANLN ARHGAP1 ARHGAP35 ATG4B ATP6V1A AURKB BAG2 BAG5 CAPN1 CAPNS1 CAPZA1 CBR1 CCDC22 CNN2 CORO1A CORO1C CRK CSNK1A1 CTPS2 CXADR DBN1 DBNL DDX1 DIAPH3 DNM2 DOCK7 DPYSL2 DTYMK ELMO2 ENO1 EPHB3 EPHB4 EXOC1 FBLN1 FDPS FLNA FLNC FLOT2 FN1 GALK1 GLOD4 GMPPA GNAQ GRHPR GSTM3 HDLBP HIF1AN HMGCS1 HNRNPH3 HPCAL1 HPGD HPRT1 HSPA12A HSPA4L HSPG2 IDH1 IGF2BP2 IGSF3 IGSF8 ILKAP INPPL1 IQGAP1 IQGAP2 ITGA3 KIF11 KIF20A KIF23 KIT LAMA5 LIMA1 LLGL1 MACF1 MRI1 MTHFD1 MYH10 MYL12A MYL12B MYL6 MYL9 NAPRT NDRG3 NIT2 PDGFRB PDLIM7 PGLS PHGDH PI4KA PLCB3 PLCD1 PLEC PLS3 PPP5C PRDX2 PRKRA PTBP1 PYGM RACGAP1 RAI14 RDX RNPEP ROCK2 RRM1 SCRIB SEPTIN10 SEPTIN11 SEPTIN2 SERPINB6 SHMT1 SND1 SPTAN1 SPTBN1 SRGAP2 SRGAP2B STK4 STX1B STXBP1 SULT1A1 SULT1A2 SUSD2 TBCD TKFC TPI1 TRIM25 TUBB3 TUBG1 TUBG2 UCHL5 UMPS VPS26B WASHC5 XPNPEP2 XPO4 ZFYVE16 ZZEF1
